Gene lists read by software from the paper's tables and supplementary files (Rummagene). Names were converted to human gene symbols, whatever the organism studied; row order is not kept.

Genes (9): ARHGAP28 BCHE CD320 CD81 HSPD1 IGSF8 LMNA SHANK2 TMEM52
Column: pr4c00060.nxml-Table_1-Gene_Name

Genes (23): ADCY7 B4GALT4 CD320 CST3 DOCK1 EGF EPHX2 FN1 GART GRHPR HSPD1 IGSF8 LGMN LMNA LRRC47 MINDY2 PSMD2 SLC16A1 TF TLR1 TMEM52 TMPRSS12 WIPF2
Column: pr4c00060_si_001.pdf-2-Name

Genes (25): ADIRF ARHGAP28 BCHE CD81 CRKL CSK EPS8L1 EXOC1 EXOC2 EXOC3 GCC2 MFSD6 MICALL1 PLCD1 PPME1 PRCP PTPRD REEP5 SHANK2 SNX33 SNX9 SRGAP2 STXBP3 TACSTD2 TLN1
Column: pr4c00060_si_001.pdf-3-IRF3

Genes (22): AP1M2 B9D2 CLDN23 CX3CL1 EVC2 GPM6B GSTA1 LMAN2 MARVELD3 NDRG4 PCBD2 PLEKHA8 POP7 PRKCZ RAB3D RAB6A RNF103 RTN3 SLA SMAD3 SUN1 ZNF177
Column: pr4c00060_si_001.pdf-4-LOC100736569

Genes (25): CBLC CFI CISD1 DIAPH1 FGFR3 GNG2 H2BC1 IL27RA IL6ST INPPL1 LY6G5C MACC1 MANBA NTPCR PLD1 PRTN3 PSMD5 RELCH SLC16A13 TM9SF2 TMEM106A TMEM59 TNFRSF6B VTCN1 ZC3H13
Column: pr4c00060_si_001.pdf-5-FAM71B

Genes (14): A1BG ART3 C16orf89 CDC42 DAG1 DSP MAPK14 PSMD11 RAI14 RANBP17 RPS13 TBCB TMEM79 UMOD
Column: pr4c00060_si_001.pdf-6-LYPD2

Paper: PMC11385425
